Paper: PMC8363255
Gene lists read by software from the paper's tables and supplementary files (Rummagene). Names were converted to human gene symbols, whatever the organism studied; row order is not kept.

Column: Data_Sheet_1.xlsx-Supplementary_Table_3-Supplementary_Table_3_Expression_of_NAT10-binding_potentially_acetylated_genes_with_NAT10_overexpression
Caption: NAT10 transcripts were synthesized by GenePharma Company (Shanghai, China). The sequences were listed in **Supplementary Table 1**  Click here for additional data file
Genes (124): ABL1, ACLY, ADCY3, AHNAK, AMBRA1, AP1B1, ARID1A, BAG3, BAG6, BAHD1, BCAR1, BCL9L, BOP1, CAPN1, CAVIN1, CBX6, CCNF, CEBPB, CEP170B, CHERP, CHPF, CHST13, CLPB, CLUH, DCTN1, DHX34, DLG5, DNAAF5, EEF2, EHD1, EHD2, EPPK1, FASN, FBN2, FBXL16, FBXO31, FLNA, FLNB, GCN1, GTF3C1, GYS1, H2AX, HCFC1, HK1, HK2, HPS6, HSPA1A, HUWE1, IER5L, IGF1R, IGHMBP2, INTS1, IRF2BPL, ITGA3, ITPR3, ITPRIP, JUP, KDM5C, KLF13, KLHL21, L1CAM, LARP1, LENG9, LOXL2, LRFN4, LRP10, LRP5, LRRC26, MAP7D1, MCM2, MLLT1, MTSS2, NAA60, NCKAP5L, NCOR2, NFIC, NIBAN2, NOMO2, NOMO3, NOTCH2, PC, PDCD11, PDF, PFAS, PHLDA3, PHRF1, PLEC, PNPLA6, POLR1A, POLR2A, POLRMT, PPL, PRRC2A, PRRC2B, PTPRF, PTPRS, PWWP2B, RAB26, RAI1, RBM15B, RHOBTB2, ROR2, RPTOR, SACK1H, SBF1, SFN, SLC12A7, SLC16A3, SND1, SPTBN2, ST14, STEAP3, TLN1, TRIM28, TYMP, UBA1, UNC45A, UPF1, URGCP, VASN, VPS18, ZNF282, ZNF503, ZNF629

Column: Data_Sheet_1.xlsx-Supplementary_Table_4-Supplementary_Table_4_NAT10-binding_genes_with_potentially_ac4C_sites_that_are_associated_with_oocyte_maturation
Caption: NAT10 transcripts were synthesized by GenePharma Company (Shanghai, China). The sequences were listed in **Supplementary Table 1**  Click here for additional data file
Genes (28): ABL1, ADCY3, ARID1A, BAG3, BOP1, CCNF, CEBPB, DCTN1, EEF2, FASN, FLNA, H2AX, HK2, HSPA1A, HUWE1, IGF1R, ITGA3, KDM5C, MCM2, NOTCH2, PC, POLRMT, RPTOR, SFN, SLC16A3, SND1, ST14, TRIM28

Column: fcell-09-704341.nxml--Protein
Caption: We further combined the results of bioinformatic prediction and mass spectrometry (**Table 3**)  Top 10 RNA-binding proteins predicted by catRAPID and their abundance in mass spectrometryTBL3MGN2MGNPIWL2LRRF2MSH4EXOS6POP1SF3B2HNRDLPTBP1
Genes (6): MAGOHB, MSH4, POP1, PTBP1, SF3B2, TBL3
